Paper: PMC3341091
Gene lists read by software from the paper's tables and supplementary files (Rummagene). Names were converted to human gene symbols, whatever the organism studied; row order is not kept.

Column: v1.xml-Table_1-Gene; v1.xml-Table_3-Gene
Genes (5): ANLN, AOAH, CCDC88C, FOXN3, PRIMA1

Column: v1.xml-Table_2-Gene
Genes (6): ANLN, AOAH, CCDC88C, FBN2, FOXN3, PRIMA1
